Gene lists read by software from the paper's tables and supplementary files (Rummagene). Names were converted to human gene symbols, whatever the organism studied; row order is not kept.

Genes (14): C1QTNF6 CCR6 FOXP1 FOXP3 GZMB IL2RA LPP NLRP1 PTPN22 RERE TSLP TYR UBASH3A XBP1
Column: v1.xml-Table_1-Gene

Paper: PMC3513342
